Paper: PMC5467262
Gene lists read by software from the paper's tables and supplementary files (Rummagene). Names were converted to human gene symbols, whatever the organism studied; row order is not kept.

Column: 12864_2017_3770_MOESM4_ESM.xlsx-logistic_sig_genes_txt-GENE
Caption: of significant genes shared for VQSR filters TS99, TS95, and TS90, respectively (Additional file **4**)  Significant genes from logistic regression analysis. (XLSX 94 kb)
Genes (765): AADACL3, AAMP, ABCA1, ABCA4, ABCC4, ABHD8, ABR, ACSS2, ACTRT2, ADA2, ADAM11, ADAM15, ADAM23, ADAMTS18, ADAMTS7, ADAMTSL4, ADGRA2, ADGRB2, ADGRG5, ADM, ADNP2, ADSS1, AFF3, AFG2B, AGO1, AGPAT4, AGXT, AHDC1, AHRR, AK8, AKAP8, AKAP9, AKT1S1, ALDH1L1, ALDH4A1, ALG12, AMDHD2, AMER3, AMHR2, AMMECR1L, ANGPTL6, ANK2, ANKRD49, AP1G2, APEH, APOA1, ARAP1, ARAP3, AREG, ARFGEF1, ARHGAP1, ARHGAP17, ARHGAP33, ARHGEF17, ARHGEF25, ARHGEF40, ARSA, ART5, ARV1, ASAP2, ASXL1, ATG9B, ATOSB, ATP10D, ATP2A1, ATP2B4, ATP6V1B1, ATXN2L, ATXN7, AURKB, AXIN2, AXL, B4GALNT4, B4GALT2, BAG3, BCKDHA, BCL11A, BCL6B, BCL7C, BCL9L, BCR, BEGAIN, BEND5, BFAR, BMP1, BNC1, BOP1, BPIFC, BRCA1, BRCA2, BRD3, BRD8, BRPF1, BSCL2, BSN, C14orf180, C14orf39, C19orf12, C1QTNF5, C1orf122, C3, C6, CAD, CARD10, CARD11, CARD8, CARMIL3, CASKIN1, CASKIN2, CBARP, CBFA2T3, CBX4, CBX8, CCDC87, CCDC9, CCDC92, CCDC9B, CCS, CD248, CD300LG, CD93, CDC42BPB, CDC42EP1, CDH22, CDH24, CDH5, CDK20, CDX2, CEBPZ, CELSR1, CELSR3, CEP164, CERK, CFAP100, CFAP65, CHD5, CHERP, CHST14, CHST3, CHSY1, CHURC1, CIB3, CIC, CIITA, CIMIP1, CKLF, CLDN5, CLPB, CNKSR1, CNNM2, CNTLN, CNTRL, COBL, COBLL1, COIL, COL11A1, COL11A2, COL4A2, COL5A1, COL8A1, COL9A2, COLEC12, CORO6, CPAMD8, CPZ, CRACD, CRAT, CRTC1, CRYGA, CSF3R, CSHL1, CST1, CST4, CTIF, CTSA, CTSD, CYC1, CYP27B1, CYP2D6, DAB2IP, DAPK1, DDB1, DDIT4, DDR1, DDX17, DDX27, DEDD2, DGKD, DHX37, DISP2, DISP3, DLG5, DLGAP3, DLL1, DMPK, DMTN, DNAJB2, DNAJC4, DNM2, DOC2A, DORIP1, DPEP2, DVL2, DVL3, DYRK1B, DYSF, E2F7, EDAR, EFNA4, EFNB3, EGFLAM, EGR1, EID2B, EIF2B3, EIF3B, EIF3G, EIF4B, EIF4G2, EIF4G3, EIF4H, ELK3, ELMO3, EMILIN1, EMILIN3, EML3, ENKD1, EPHB6, EPHX1, EPHX4, EPS8L1, EPS8L2, ERG, ETV4, F2RL3, FAHD2A, FAHD2B, FAM117B, FAM151A, FAM219A, FANCE, FARSA, FASTKD5, FAT2, FBN3, FETUB, FGD1, FGF22, FGFBP1, FGFR3, FGGY, FIGN, FKBP10, FLCN, FLNB, FLT4, FN3KRP, FNDC4, FOXM1, FOXN3, FOXO4, FSTL4, G2E3, GAB1, GABRD, GALNT16, GAS6, GATA3, GATC, GBP7, GCNT4, GDF5, GIGYF1, GIPC3, GLI1, GLIS2, GLT8D1, GNAZ, GRIN2B, GRINA, GRK4, GRM8, GSE1, GTF3C1, GTPBP2, GYG2, H3-3B, H6PD, HAND2, HAPLN2, HCFC1, HCFC1R1, HCRTR2, HDAC4, HDAC6, HDAC7, HES6, HEXD, HGS, HIC2, HIVEP3, HNF1A, HNF1B, HNRNPL, HOXA3, HOXB3, HOXC11, HOXC6, HSPB8, HSPE1, HSPG2, HTRA2, ICA1, ICAM3, IFFO1, IGDCC4, IGFBP5, IGSF8, IL17C, IL2RG, ILF3, INAVA, INPPL1, IRS1, ISLR2, ISYNA1, ITGA10, ITGA3, ITSN1, JAK1, JARID2, JPH4, KBTBD4, KBTBD6, KCNB1, KCNH2, KCNH4, KCNK13, KCNK15, KCNK4, KCNMA1, KCNQ3, KCTD16, KCTD19, KHDC4, KIAA0513, KICS2, KIF3C, KIF7, KISS1, KLHDC1, KLHDC9, KLHL26, KLHL34, KLK1, KMT5C, KRT23, KRT78, KRT79, LAMC3, LARGE2, LARP1, LDLRAP1, LETM1, LMNB1, LMNB2, LPIN3, LRATD1, LRIG2, LRIT1, LRP1, LRRC43, LRRC8C, LRRIQ3, LSR, LTBP3, LTN1, LZTR1, MAMSTR, MAN1B1, MAP1A, MAP3K12, MAP7D1, MAP7D3, MAPK8IP1, MAPKAPK3, MARVELD3, MASP1, MAZ, MBD2, MBD4, MBD6, MCHR2, MCM3AP, MCPH1, MEAK7, MED12L, MED25, MEGF6, MEN1, MEPCE, MFRP, MIA2, MICOS13, MIDEAS, MIF, MKRN3, MNS1, MOCS2, MORC1, MPRIP, MRPL12, MRPL24, MRTFA, MSI1, MTCL3, MTMR3, MTMR4, MYBPHL, MYCN, MYEOV, MYH3, MYL11, MYO15A, MYOCD, MYOM3, MYRF, NAGPA, NALF1, NALF2, NCAPD3, NCOR2, NDUFA10, NDUFA13, NECAB3, NES, NF1, NFATC2, NFATC4, NFE2L1, NHSL3, NKD1, NKX2-1, NLRX1, NOD2, NOL4L, NOS1, NOS3, NOTCH3, NOTUM, NPR3, NR1H3, NR4A2, NRXN2, NT5M, NTHL1, NUP214, NUP42, NYAP1, OSBP2, OSBPL2, OVGP1, P4HTM, PABPC4, PAFAH1B1, PATJ, PAX2, PAX6, PBXIP1, PCBP2, PCDH1, PCDH10, PCDH12, PCDH19, PCDHA2, PCOLCE, PCSK4, PDE3A, PDPN, PDZD2, PEX1, PFAS, PFKP, PHETA2, PHF1, PHF12, PHF13, PHF21A, PIAS3, PIGO, PIGT, PIGZ, PIM2, PIP4K2A, PIP4K2C, PKN1, PLA2G15, PLAU, PLEKHA4, PLEKHG2, PLOD3, PLSCR3, PLXND1, PMEPA1, PNMA3, PNPLA5, PNPLA7, POLD3, POLM, POLR2A, POLR3E, PPL, PPP1R26, PPP5C, PPP6R2, PPRC1, PQBP1, PRDM2, PRKAB1, PRKAG2, PRKAR1B, PRMT2IP, PRPF6, PRR11, PRR21, PRRG3, PRRT2, PRSS36, PRSS53, PSD, PTCH1, PTCHD3, PTPN23, PTPN5, PTPRN2, PTPRS, PTRH1, PVRIG, PYGO2, R3HDM2, RAB20, RAB40C, RAB42, RAD50, RADIL, RANBP3, RAPH1, RBM15B, RBM45, RCC1, RCOR2, RDH5, REC8, REV3L, RFX5, RGS9BP, RNF128, RPL22, RPS19BP1, RPS6KA1, RSBN1, RTKN2, RTN2, RTN4, RTN4RL2, RTP5, RUBCN, RUSC1, RYR1, SACK1E, SACK1H, SAFB, SAFB2, SALL2, SALL3, SALL4, SAMD4B, SBF1, SCAF1, SCYL1, SEC31A, SEC63, SEMA4A, SERINC1, SETD1A, SETD7, SF3B4, SH2B1, SH2D3A, SH3BP1, SH3GLB2, SH3PXD2A, SHC1, SHKBP1, SHROOM4, SINHCAF, SIPA1, SIPA1L3, SLC12A7, SLC12A9, SLC16A1, SLC16A6, SLC18A2, SLC20A1, SLC23A1, SLC27A3, SLC30A6, SLC45A4, SLC4A3, SLC60A2, SLC67A2, SLC6A3, SLC7A10, SLITRK2, SLPI, SMARCA4, SMC6, SMG5, SMG7, SNAPC2, SND1, SNX27, SORBS2, SORBS3, SPATA2L, SPATC1, SPDEF, SPEF2, SPEG, SPG7, SPOCD1, SPRED3, SREBF2, SRGAP3, SRP72, SSH1, ST6GALNAC6, STAB1, STAT6, STK32B, STX5, SULF1, SVIL, SYCP2, SYN1, SYTL2, SYVN1, TACC2, TACC3, TAF15, TAF1C, TAL1, TARBP2, TBC1D10A, TBC1D10C, TBC1D22A, TBC1D22B, TBC1D23, TBX10, TBX6, TCF7L2, TEAD2, TEP1, TFAM, TGDS, TGFBR2, THAP4, TIAM2, TICAM1, TIMM17B, TIMP3, TJP3, TLCD3B, TLR3, TM9SF3, TM9SF4, TMEM108, TMEM132A, TMEM132D, TMEM143, TMEM79, TMEM94, TMPRSS6, TNFRSF14, TNFSF13, TNK2, TNKS2, TNRC6A, TNS1, TNS2, TOP3A, TOR2A, TP53INP2, TPO, TRAM1L1, TREX1, TRIM17, TRIM33, TRIM46, TRIO, TRIOBP, TRIP10, TRIP6, TRMT112, TRPM2, TRPM8, TRUB1, TSC22D1, TSHZ3, TSLIG3C, TSPAN7, TTBK1, TULP4, TYK2, U2AF2, UBASH3B, UBB, UBE2O, UBR4, UMOD, USF3, USP13, USP19, USP35, USP36, VAMP2, VCPIP1, VILL, VPS37B, VRTN, VSIG2, VWCE, VWF, WBP1, WBP11, WDR5, WDR6, WDR77, WIZ, WNK1, WNK4, WNT16, XYLT2, YIF1A, ZBTB20, ZC3H18, ZC3H3, ZC3H4, ZEB1, ZFHX3, ZFP64, ZMIZ1, ZMYM3, ZMYND19, ZNF142, ZNF236, ZNF341, ZNF362, ZNF395, ZNF449, ZNF48, ZNF609, ZNF687, ZNF688, ZNF831, ZXDA
